Paper: PMC10808464
Source: Rummagene, which extracts columns of genes from supplementary tables. Genes are given as human symbols even where the study used another organism, and not in the table's order.

Column: 10565_2024_9840_MOESM4_ESM.xlsx-Sheet1-Table_S3_Gene_sets_of_signatures
Genes (84): ACTA2, ADGRE5, ANPEP, APEX1, ARG1, ATR, B3GAT1, CD244, CD274, CD28, CD40LG, CD8A, CDK7, CHAF1A, CIITA, CLDN4, CXCR4, DDR1, DDX4, ENTPD1, ERCC5, EXO1, FANCF, FANCL, FAP, FCRL2, FCRLA, GADD45GIP1, GPNMB, GTF2H1, GZMA, HGF, ICOSLG, IDO2, IFNG, IL12A, IL12B, IL17A, IL21, IRS1, JCHAIN, KAT2B, KIR2DL3, LAT, LIG1, LIG4, LILRB1, LRG1, LY9, MAL, MMP2, MMP9, NHEJ1, NTHL1, PECAM1, PGF, POLD1, POLL, PRKCQ, PSMB9, RAD18, RAD23A, RAD50, RAD9A, RFC3, RPA4, S100A1, S100A2, S100A3, SIT1, STAT5A, TBX21, TCF12, TCL1A, TGFB1, THY1, TNFAIP3, TNFSF13B, TNFSF14, TNFSF8, TWIST1, UBE2V2, XRCC5, ZEB1

Column: 10565_2024_9840_MOESM4_ESM.xlsx-Sheet1-Unnamed_1
Genes (81): AIF1, ALKBH3, ATM, BCL2, CA4, CAV1, CCR2, CD163, CD19, CD2, CD22, CD247, CD34, CD79A, CD8A, CD8B, CLEC5A, CXCR5, DCLRE1A, EME2, FAN1, FANCC, FANCM, FCRL5, GZMB, IDO1, IFITM1, IFNG, IL1A, ITGAM, ITGB1, KLRB1, KRT7, LOXL2, LST1, MAPK1, MS4A1, MSH2, MUTYH, NCR1, NECTIN2, NEIL3, NOTCH3, OGG1, PARP3, PAX5, PDCD1, PDCD1LG2, POLQ, PRF1, RAD51B, RAD51C, RAD51D, RBBP8, RECQL5, RFC2, RFC4, RORC, S100A8, S100P, SLAMF1, SMUG1, SPNS1, STAT1, TAP1, TBX21, TGFA, TMIGD2, TNC, TNFRSF18, TNFRSF25, TNFSF14, TNFSF18, TNFSF4, TNFSF9, TWIST2, UVSSA, VEGFA, VEGFB, VIM, ZEB1

Column: 10565_2024_9840_MOESM4_ESM.xlsx-Sheet1-Unnamed_2
Genes (71): AKT1, APEX2, ARHGAP30, ATRIP, AXL, BCL2L11, BRCA1, CD2, CD200R1, CD33, CD3D, CD3E, CD44, CD6, CD84, CD8B, CHEK2, CSF1R, CSF2, CXCL12, DES, DGAT2, EFNA4, ENDOV, FANCB, FASLG, FCRL1, FCRL3, FEN1, GTF2H3, GZMA, HHLA2, HUS1, IL4, IL4R, IRF4, ITGA1, KIR2DL2, KIR3DL1, LAX1, LGMN, MMP9, MSH3, NBN, NEIL1, NTN3, NUDT1, PALB2, POLD3, PRF1, PVRIG, RAD52, RAD54L, RALGPS2, RDM1, RFC1, RIF1, ROR2, S100A11, S100A13, S100A6, SNAI2, STAT4, TAGAP, TNF, TNFAIP6, TNFRSF25, TNFSF15, UBE2N, UNG, VIM

Column: 10565_2024_9840_MOESM4_ESM.xlsx-Sheet1-Unnamed_3
Genes (69): ACAP1, ALKBH2, BLK, BRIP1, CD163, CD200R1, CD274, CD3G, CD47, CD53, CD80, CIITA, CLEC7A, CSF1R, CSF3, DDB1, EGR3, ERCC8, EXO1, F5, FANCD2, FANCE, FANCG, FAP, FOXF1, GEN1, GNLY, GPR18, GZMB, ICOSLG, IDO1, IL10, IL13, IL2RG, ITM2C, KREMEN1, MS4A4A, MSH3, NCR3, PARP2, PC, POLN, PRPF19, PTGER3, RAD54B, RECQL4, RPA3, S100A10, S100A9, SETMAR, SIRPG, SLAMF1, SNAI1, STAT3, TAGLN, TBC1D10C, TCF7, TCL1A, TGFB3, TNFAIP2, TNFRSF14, TNFRSF17, TNFRSF8, TNFSF10, TNFSF13, TRIM29, XAB2, XRCC2, XRCC6

Column: 10565_2024_9840_MOESM4_ESM.xlsx-Sheet1-Unnamed_4
Genes (59): APLF, APTX, BLM, CD14, CD226, CD28, CD38, CD68, CD79A, CDKN2A, CLEC2D, CTLA4, CXCL8, CXCR2, CXCR6, DCLRE1B, DMC1, ERCC2, ERCC6, FANCI, FCGR1A, FCRL3, HS3ST2, IGF1R, IL7, IRF1, LGALS9, LIG3, MSH4, MSH6, MUS81, PDGFRA, PLAC8, PNKP, POLD2, POLE, PPARG, PRF1, PSMB10, PTK7, PTPRC, RAD1, RAD17, RAD23B, RFC5, RNF8, S100A12, S100A7, S100B, SLAMF6, TDP2, TGFB2, TNFAIP8, TNFSF12, TNFSF14, TNFSF18, TWIST1, WNT5A, XCL1

Column: 10565_2024_9840_MOESM4_ESM.xlsx-Sheet1-Unnamed_5
Genes (56): BANK1, BRCA2, BTNL2, CCL2, CD160, CD19, CD3D, CD58, CHEK1, CSF1, CYBB, EME1, ERCC4, FANCA, GIMAP5, GLYR1, IDO1, IL16, IL2RA, IL2RB, INPP5D, ITGAE, ITGAX, LIG1, MSH2, MZB1, NEIL2, PARP1, PDGFRB, PMS1, POLD1, POLH, POU2AF1, PRKDC, PTGS2, RAD51, RB1, RPA3, RPA4, S100A4, S100A5, SH2D1A, SOX9, SSBP1, TBX21, TDP1, TLR4, TNFAIP1, TNFSF10, TNFSF11, TNFSF14, TOPBP1, VEGFC, WRN, XRCC3, ZEB2

Column: 10565_2024_9840_MOESM6_ESM.xlsx-Sheet1-Table_S5_The_DEGs_in_tumor_vs_normal_samples_from_GSE39582
Genes (788): A1CF, ABCA5, ABCA8, ABCB1, ABCC1, ABCG2, ABHD3, ABI3BP, ACADS, ACAT1, ACD, ACVR1C, ACVRL1, ADAM12, ADAMDEC1, ADAMTS12, ADAMTS2, ADCY3, ADGRF5, ADGRG1, ADGRG7, ADH1B, ADH1C, ADH6, ADIPOQ, ADTRP, AEBP1, AGR3, AGT, AHCY, AHCYL2, AJUBA, AKAP19, AKAP7, AKR1B10, AKR1C1, AKR1C3, AMIGO2, ANGPT2, ANK3, ANKRD12, ANKRD40CL, ANKS4B, ANLN, ANO5, ANOS1, ANPEP, ANTXR1, AOC1, APCDD1, APOLD1, APPL2, AQP11, AQP8, ARHGAP44, ARL14, ARRDC4, ASCL2, ASPM, ASPN, ATAD2, ATOH1, ATP11A, ATP2A3, ATP2B1, ATP8A1, ATP8B1, AURKA, AXDND1, AXIN2, AZGP1, B3GALT5, B3GNT6, B3GNT7, B4GALNT2, BBIP1, BCAS1, BCHE, BEST2, BEST4, BGN, BIRC5, BLACAT1, BMP2, BOP1, BRINP3, BTNL3, BTNL8, BUB1, BYSL, C1orf115, C1orf210, C2, C2CD4A, C3orf85, C7, CA1, CA12, CA2, CA4, CA7, CAD, CAPN5, CAPN9, CASD1, CASP5, CASP7, CAVIN3, CBFB, CBX2, CBX4, CCDC68, CCDC86, CCL28, CCN4, CCNB1, CCNYL1, CD177, CD36, CD44, CDA, CDC25B, CDCA5, CDCA7, CDH11, CDH3, CDHR2, CDHR5, CDK1, CDK4, CDKL1, CDKN2B, CDKN3, CEACAM1, CEACAM7, CEBPB, CEL, CEMIP, CENPA, CENPF, CENPN, CEP55, CES2, CES3, CFAP263, CFD, CFI, CHEK1, CHGA, CHI3L1, CHP2, CHRDL1, CHST5, CIDEC, CIPC, CKAP2, CKB, CKS2, CLCA1, CLCA4, CLDN1, CLDN2, CLDN23, CLDN8, CLIC5, CLRN3, CMSS1, CNNM4, CNTN3, COL10A1, COL11A1, COL12A1, COL15A1, COL18A1, COL1A1, COL1A2, COL3A1, COL4A1, COL4A2, COL5A1, COL5A2, COL6A1, COL6A2, COL6A3, COL8A1, COL9A3, COMP, COXFA4L3, CPM, CPNE8, CRACD, CSE1L, CST1, CTHRC1, CTPS1, CTSE, CTSH, CWH43, CXCL1, CXCL10, CXCL11, CXCL13, CXCL2, CXCL3, CXCL5, CXCL8, CYP2C18, CYP4X1, DACH1, DDIT4, DDX60, DEFB1, DENND2A, DEPP1, DHRS11, DHRS9, DKC1, DKK3, DNASE1L3, DNMT1, DPEP1, DSC2, DSCC1, DTL, DUSP14, DUSP4, E2F7, ECM1, ECT2, EDN3, EDNRA, EGFL6, EIF4E3, ELOVL6, EMP1, ENDOD1, ENPP3, ENTPD5, EPB41L3, EPB41L4A, EPB41L4B, EPHX2, EPHX4, ERLN, ETFDH, ETHE1, ETV4, EVA1A, F2RL1, F2RL2, FABP1, FABP4, FABP6, FADS1, FAM107B, FAM3B, FAM3D, FAM89A, FANCI, FAP, FASN, FCGBP, FDCSP, FFAR4, FGFBP1, FGFR2, FGL2, FIBIN, FKBP10, FKBP1B, FMO5, FN1, FNDC1, FOXM1, FOXQ1, FRMD3, FRMD4B, FSCN1, FUCA1, FXYD3, FXYD5, FZD10, GALNT12, GALNT6, GBA3, GBP3, GCG, GCNT2, GCNT3, GDF15, GDPD2, GDPD3, GGT6, GHR, GINS1, GJC1, GLTP, GNA11, GNG4, GPA33, GPAT3, GPD1L, GPR143, GPR15LG, GRAMD1C, GRAMD2B, GRHL1, GRIN2D, GRINA, GRP, GTF2IRD1, GTF3A, GUCA2B, GZMB, H1-2, H3C10, HBA2, HBB, HDAC9, HEPACAM2, HGD, HHLA2, HIGD1A, HILPDA, HINT3, HIP1, HJURP, HMGCS2, HOMER1, HOXB8, HOXD1, HPGD, HPSE, HS6ST2, HSD11B2, HSD17B2, HSD3B2, HSPH1, HTRA1, HYCC2, IFITM1, IFITM2, IFITM3, IGFBP5, IL1R2, IL6, IL6R, INHBA, INSL5, IPO4, IQGAP2, ISLR, ISX, ITGA2, ITLN1, ITM2C, ITPKA, JCHAIN, KAT2B, KCTD9, KIAA1549, KIF14, KIF16B, KIF20A, KIF23, KIF2C, KIF4A, KIRREL1, KLB, KLF4, KLF7, KLK10, KLK6, KRT20, KRT23, KRT80, LAMA1, LARP6, LDHD, LDLRAD3, LEF1, LGALS2, LGALS4, LGR4, LGR5, LIMA1, LIPH, LOX, LOXL1, LOXL2, LPAR1, LRRC15, LRRC19, LRRC31, LRRC66, LRRC75A, LRRC8E, LY6E, LY6G6D, LYPD8, LYVE1, MACC1, MACIR, MALL, MAMDC2, MAOA, MAP3K20, MATN2, MCM10, MCM2, MCOLN2, MELK, MEP1A, MEP1B, MET, MFAP2, MGAT4A, MIER3, MKI67, MMP1, MMP12, MMP3, MMP7, MMP9, MND1, MOB3B, MOGAT2, MPP7, MRGBP, MS4A1, MS4A12, MSX1, MT1E, MT1F, MT1G, MT1H, MT1HL1, MT1M, MT1X, MT2A, MTHFD1L, MTM1, MUC12, MUC13, MUC2, MUC4, MXD1, MXI1, MXRA5, MYC, MYO15B, MYO1A, MYORG, MYZAP, NAAA, NAT1, NAT2, NCAPG2, NEBL, NECTIN3, NEK2, NFE2L3, NHERF4, NIPAL1, NME1, NNMT, NOB1, NOSTRIN, NOTCH3, NPY1R, NR1H4, NR3C2, NR5A2, NT5DC2, NTM, NUF2, NXPE1, NXPE4, OASL, OGN, OLFML2B, OSBPL3, P2RX4, P2RY1, P2RY14, PABPC1L, PADI2, PAFAH2, PAG1, PAPSS2, PAQR5, PAQR8, PARM1, PBLD, PCDH17, PCDH20, PCK1, PCOLCE2, PDCD2L, PDCD4, PDE3A, PDE6A, PDE9A, PDGFRB, PDK4, PDPN, PEX26, PGCKA1, PHF19, PHLDA1, PHLPP2, PID1, PIGR, PIGZ, PIP5K1B, PITPNM3, PKIB, PLA2G10, PLA2G2A, PLAAT2, PLAAT3, PLAC8, PLAU, PLCD1, PLCE1, PLCL2, PLD1, PLEKHB1, PLPP1, PLPP4, PLS1, PLS3, PLXNA1, PMAIP1, PMEPA1, PNLIPRP2, PODXL, PPARGC1A, PPIL1, PPM1H, PPP1R14D, PPP1R9A, PPP2R3A, PPRC1, PRC1, PRDX6, PRKACB, PRKAR2B, PROCR, PRRX1, PRSS12, PSAT1, PTGDR, PTGER4, PTGS2, PTP4A1, PTP4A3, PTPRH, PTPRR, PUS7, PYY, RAB31, RAD54B, RASSF6, RAVER2, RBM47, RBP1, REG1A, REG1B, REG3A, RELL1, RETNLB, RETREG1, RETSAT, RFC3, RGCC, RGS13, RHBDF2, RHBDL2, RHOF, RHOU, RIOK3, RIPK2, RMDN2, RNASEH2A, RNF125, RNF43, ROBO1, RPL22L1, RRM2, RSAD2, RTKN, RUNDC3B, RUVBL1, S100A11, S100A2, S1PR3, SACK1D, SAMD13, SCARA5, SCD, SCD5, SCG2, SCGB2A1, SCGN, SCNN1B, SECTM1, SELENBP1, SELENOP, SEMA6A, SEMA6D, SERPINB5, SERPINE1, SERPINH1, SFRP1, SFRP4, SFXN3, SGK1, SGK2, SHISA2, SI, SIAE, SIDT1, SLC16A9, SLC17A4, SLC1A1, SLC22A23, SLC22A5, SLC25A20, SLC25A34, SLC26A2, SLC26A3, SLC28A2, SLC29A1, SLC2A13, SLC30A10, SLC30A4, SLC35D1, SLC35D3, SLC36A1, SLC39A10, SLC3A1, SLC41A2, SLC44A4, SLC46A3, SLC4A4, SLC51A, SLC51B, SLC5A6, SLC60A1, SLC6A6, SLC7A5, SLC9A2, SLCO2A1, SLCO4A1, SLITRK6, SMIM14, SMIM31, SMPDL3A, SNTB1, SORD, SOSTDC1, SOWAHA, SOX4, SOX9, SPARC, SPC25, SPIB, SPINK4, SPINK5, SPOCK1, SPON1, SPON2, SPP1, SPPL2A, SPTBN2, SQOR, SRM, SRPX2, SST, ST6GALNAC1, ST6GALNAC6, STC1, STC2, STMN2, STMN3, STX19, STXBP1, STYK1, SULF1, SULT1A1, SULT1A2, SULT1B1, SYTL2, SYTL5, TACSTD2, TCEA3, TCFL5, TCN1, TDO2, TDP2, TENT5C, TESC, TEX11, TFCP2L1, TGFBI, TGM2, THBS2, THRB, THY1, TIMP1, TINAG, TLCD2, TLCD4, TLR3, TMCC3, TMEM100, TMEM158, TMEM171, TMEM220, TMEM238L, TMEM37, TMEM54, TMEM72, TMEM97, TMPRSS2, TMT1A, TNC, TNFAIP6, TNFRSF11A, TNFRSF17, TOP1MT, TOP2A, TP53INP2, TPH1, TPX2, TRAF5, TRANK1, TRHDE, TRIB3, TRIM29, TRIM31, TRIM36, TRIM40, TRIP13, TRIP6, TRPM6, TSPAN1, TSPAN5, TSPAN7, TST, TTC22, TTLL6, TUBAL3, TWIST1, UBE2C, UBE2S, UBE2T, UGDH, UGP2, UGT1A8, UGT2A3, UGT2B15, UGT2B28, UTP14A, VARS1, VCAN, VILL, VIP, VIPR1, VLDLR, VSIG2, VSNL1, WDR4, WNT2, WNT5A, XDH, XK, ZBTB7C, ZC3H12C, ZC3HAV1L, ZFTA, ZG16, ZIC2, ZNF503, ZNF575, ZNRF3, ZZEF1

Column: 10565_2024_9840_MOESM8_ESM.xlsx-Sheet1-Table_S7_The_results_of_Kaplan-Meier_survival_analysis_in_multiple_datasets
Genes (23): ADAM12, AEBP1, ANTXR1, BGN, CCN4, CDH11, COL10A1, COL3A1, COL5A2, COL6A1, COL6A3, CTHRC1, DKK3, FAP, INHBA, ISLR, LOXL1, NTM, OLFML2B, PDGFRB, PRRX1, SPARC, VCAN

Column: 10565_2024_9840_MOESM8_ESM.xlsx-Sheet1-Unnamed_3
Genes (15): AEBP1, ANTXR1, CDH11, COL10A1, COL3A1, COL5A2, COL6A3, CTHRC1, DKK3, FAP, ISLR, LOXL1, NTM, OLFML2B, SPARC

Column: 10565_2024_9840_MOESM11_ESM.xlsx-Sheet1-Table_S10_Associations_of_LOXL1_expression_with_somatic_variants
Genes (13): APC, CSMD3, DNAH11, FAT4, KRAS, MUC16, OBSCN, PIK3CA, RYR2, SYNE1, TP53, TTN, ZFHX4
